Paper: PMC5928241 (part 1 of 2)
Gene lists read by software from the paper's tables and supplementary files (Rummagene). Names were converted to human gene symbols, whatever the organism studied; row order is not kept.

Column: 41598_2018_24755_MOESM3_ESM.xlsx-Fe_MSigDb_2-Unnamed_1
Caption: potential functional significance of the radiation-induced changes to the epigenome, we annotated the 56Fe, **2**  Supplemental Table 2
Genes (672): AADACL4 ABHD16A ABHD5 ABR ACHE ACOT11 ACTL9 ACTR1A ACTR3C ADAM12 ADAMTS16 ADARB2 ADM ADRA2A AFAP1 AGAP1 AGAP2 AGBL4 AGER AHDC1 AJAP1 AKR1A1 ALDH1A2 ALDH3B2 ALKBH2 ALX1 AMOTL2 ANXA8 AP1G1 AP1S2 AP2S1 APBA1 APBA2 APCDD1 APOD AQP12B AREG ARHGEF7 ARHGEF9 ARID5A ARID5B ARL2BP ARMC9 ARMCX2 ARSG ASPH ASRGL1 ATAD5 ATCAY ATG13 ATL3 ATP11A ATP6V1H B3GNT7 BAHCC1 BATF BCL9L BDH1 BEND4 BICD1 BOLA2 BPGM BPI BRD8 BRSK1 BSDC1 BSN BSX BTNL2 C10orf53 C12orf75 C14orf180 C1GALT1C1 C1QL2 C1QTNF3 C1QTNF8 C1RL C4orf51 CABYR CACNB4 CADM2 CALD1 CALM1 CAPN11 CARNS1 CBFB CBX2 CBX6 CBX8 CCDC120 CCDC142 CCDC154 CD300C CD40 CD83 CDC14A CDC25B CDHR3 CDK5R2 CDKL3 CDYL CEL CEP70 CFAP20DC CFAP410 CGB8 CGREF1 CHAF1B CHD2 CHRM2 CILP2 CLDN6 CLIC5 CLMN CLN6 CLXN CNOT4 COL11A2 COL13A1 COL14A1 COL19A1 COL4A1 COL5A1 COMMD6 COX10 CPEB3 CPNE7 CPT1C CR2 CREB3L1 CRNKL1 CRTC2 CSMD1 CST11 CTDP1 CTDSP2 CTTN CUL1 CWC25 CXCL12 CXCL14 CYP2R1 DAB1 DAD1 DDAH2 DDX46 DDX47 DDX54 DDX60 DGKD DGKI DHH DNAH3 DNAH7 DNAJC9 DNAL1 DOCK2 DOCK9 DPP8 DRC12 DST DTNA DUOX2 DUOXA1 DUSP22 DUSP26 EBF3 ECI2 EEF1B2 EEIG2 EFNA5 EGR4 EIF1B EIF3H EIF3J EIF4E1B EIF5A2 ELN ELOVL3 EMID1 EML4 ENPEP EPC2 EPN2 ERCC8 ERGIC1 ETV1 ETV3 EVPLL EXD3 EXOC4 FAM114A2 FAM117B FAM149A FAM181B FAM78B FBLN7 FBN1 FBN3 FBRSL1 FBXL8 FCRLB FEZF2 FGF1 FHIP1A FLVCR1 FOSL2 FOXE1 FRMD4A FSTL5 FUT9 GABBR1 GABRB2 GALNT13 GALNT2 GALNT9 GALR3 GBX2 GCNT2 GDA GDF2 GGA1 GIGYF1 GINS1 GLCCI1 GLI1 GLP1R GNA12 GNAI2 GNAS GOLPH3 GOLPH3L GPANK1 GPR108 GPR139 GPR158 GPR6 GULP1 GYS1 H4C11 HBQ1 HCN3 HDAC4 HDAC7 HES5 HFE HLA-DQB2 HLA-E HMCN1 HOXA7 HOXC12 HOXD10 HOXD13 HOXD9 HPS4 HS3ST1 HS3ST3B1 HS6ST3 HSPA8 HYAL4 IBSP ICOSLG ID2 IDO2 IDS IER5 IGF2BP3 IGF2R IGSF9 IKZF3 ILF2 ING5 INPP5E INPP5K INSRR IQCE IQSEC3 IRAK1BP1 IRF8 IRX2 ITGA3 ITGA6 ITM2C JAKMIP3 JPH1 KALRN KCNJ10 KCNN2 KCNQ1 KCNQ2 KCTD1 KDM2B KHDC1 KHDRBS2 KIF1A KIF26B KIF2A KIF4B KIFC1 KLF15 KLHL18 KLHL20 KRR1 KRT7 KRT8 LBR LDHA LDLRAD3 LHFPL7 LHX8 LIN28A LIN7A LMF1 LMO1 LMTK1 LRIG3 LRP6 LRRC7 LRRC8B LSAMP LTA LUZP1 LYG1 MACROH2A1 MAGI1 MAOA MAP1LC3A MAP4 MAPK8IP1 MARVELD1 MCPH1 MED11 MEIS1 MET METRN METTL17 MFAP3 MGMT MGRN1 MIS18A MLST8 MME MMP21 MPDU1 MRPL21 MTNR1A MTUS1 MXD4 MYADM MYL12A NAGPA NALF1 NAP1L4 NAPA NCOR2 NDE1 NDUFA13 NDUFS6 NEFL NET1 NETO1 NFATC1 NFIA NFIX NKX2-8 NKX3-2 NMU NOP56 NOS1AP NOTCH4 NPAS3 NPY5R NR2E1 NTM NTN1 NTNG2 NTRK3 NUFIP2 NVL NXPH1 OBSCN OCA2 OLIG3 OR3A2 OR4C13 OR5M10 OTOP1 OTUD6B OVOL2 OXA1L PA2G4 PAEP PANK4 PAPPA PAQR6 PARN PATZ1 PCBP3 PCCA PCDHA1 PCSK1 PCSK4 PDE10A PDE1B PDE2A PDGFRA PDX1 PDZD4 PEBP4 PER2 PEX3 PGRMC1 PHACTR3 PHC2 PIGN PIK3R1 PKHD1 PKNOX2 PLAC8 PLEKHA4 PLIN5 PMPCB PNPLA2 POLR1E PORCN POU4F2 PPDPF PPP2R5A PPP3R1 PPY PRDM14 PRDM6 PRDM8 PRICKLE2 PROM1 PROX1 PRPF8 PRR12 PRRT1 PSTPIP1 PTPN11 PTPRN2 PTPRO QRFPR RAB27A RAB2B RAB40A RAB40C RAI14 RALA RALGPS2 RARA RASAL1 RASEF RASGRF1 RASGRP1 RASSF2 RAX RBFOX3 RCC2 REEP3 REM1 RHOF RIMBP2 RNASET2 RNF135 RNF152 RNF220 ROBO3 RPA1 RPL13 RPL24 RPL29 RPN2 RPRM RPS14 RPS6KA3 RPS6KB2 RPTOR RRM2 RRP12 RRP7A RTN4RL1 RXRA SALL1 SALL3 SARM1 SBF2 SCGB2A1 SCN4A SCNN1B SDCCAG8 SDK1 SEL1L SEMA5A SEPHS1 SFXN5 SGCZ SGMS2 SH2B2 SH2D3C SH2D4B SH3KBP1 SH3PXD2B SHC2 SHOX2 SIL1 SIX3 SIX6 SLC12A1 SLC14A1 SLC19A2 SLC1A3 SLC25A2 SLC26A1 SLC30A5 SLC37A4 SLC38A6 SLC39A3 SLC6A9 SLCO3A1 SLCO5A1 SLFN11 SLIT3 SLPI SMAD6 SMOC2 SNAI2 SNTB2 SORBS2 SORCS2 SORL1 SOX1 SOX3 SPATA13 SPATA6 SPOCK1 SPRY1 SRGAP3 SRI SRRM3 SRSF1 SSBP2 ST6GAL1 ST7 ST8SIA4 ST8SIA6 STK35 STOX2 STT3B STX16 SUOX SYBU SYNE2 SYNGAP1 SYPL2 TADA2B TAF1D TANC1 TAP1 TBC1D2B TBC1D7 TCL1B TFG TGFBR1 TGIF2LX TGM5 TIA1 TLCD5 TLL1 TLR2 TMC3 TMC7 TMEM101 TMEM109 TMEM132C TMEM179 TMSB10 TNFRSF10D TNFRSF11B TNFRSF19 TNKS TNPO1 TNS1 TNXB TOMM40L TOP1MT TP63 TPCN2 TPM4 TRAF3IP2 TRAF5 TRAK2 TRANK1 TRAPPC6A TREML1 TRIB1 TRIL TRIM15 TRIM29 TRIM33 TRIO TRIT1 TRMU TRNT1 TRPA1 TSC22D2 TSGA13 TSPAN17 TSPEAR TTC22 TTC23L TTC34 TTC38 TTYH1 TUBA1C TXNL4B UBASH3B UBE2E1 UBR2 UCP1 UGT1A5 ULBP3 UNC5D URGCP USP51 UVRAG VANGL2 VPS26C VPS8 VWA3B VWC2 WASF1 WDR46 WDR48 WDR5 WDR75 WIPI2 WIZ WNK1 WNT5A WNT8B WSCD1 WWP1 XKR6 XPO4 XRN2 ZFHX3 ZIC1 ZMAT1 ZMYM4 ZNF141 ZNF253 ZNF257 ZNF260 ZNF331 ZNF354B ZNF43 ZNF438 ZNF468 ZNF569 ZNF582 ZNF592 ZNF594 ZNF69 ZNF696 ZNF732 ZNF792 ZNF808 ZNF883 ZSCAN18 ZSWIM7

Column: 41598_2018_24755_MOESM3_ESM.xlsx-Si_MSigDb_2-Unnamed_1
Caption: potential functional significance of the radiation-induced changes to the epigenome, we annotated the 56Fe, **2**  Supplemental Table 2
Genes (235): ABCB7 ABCB8 ABLIM2 ACTN3 ADAMTS20 ADAR ADARB2 ANKRD7 AOPEP APCDD1 APOM ARHGAP25 ARL8B ARMC3 ASAP3 ATP2C1 B3GNT3 B9D1 BAAT BANP BIRC3 BMAL1 BRF1 BTBD2 BTNL2 CACNA1S CALCOCO1 CASZ1 CCND3 CDC42EP1 CDC50B CFAP92 CHAC1 CHIT1 CLU CNOT6L CPT1A CRYBG3 CSGALNACT1 CTDP1 CTDSP2 CTSL CUX1 CYP2R1 DAAM2 DAPK1 DCAF5 DDAH2 DENND3 DES DLGAP2 DNAJB6 DNAJC5 DOK7 DPYD DUSP10 ECHDC1 EFCAB11 EGR2 EIF4E3 ELF4 ELFN1 EML2 EOMES EPB42 EPHB3 EPN2 ERN1 ETS1 EVX2 FBLN1 FER FGF3 FMNL1 FNDC3B FOXD2 FOXF2 FRMPD4 FUNDC2 GALNS GALR1 GGTLC1 GPR83 GRIN2A GRM4 GRM6 GRTP1 H2BW1 HAL HAPLN1 HERC3 HLA-DOA HOXB13 HOXB3 HOXB5 HOXB7 HS6ST1 HSPA12B ICAM2 ICOS IGF2BP1 IL4I1 IQCE IRS2 JPH1 KCNH4 KIF13B KIF4A KIF5A KLC1 KLK11 KRTAP5-11 LCE1A LDLRAD2 LDLRAD3 LHX3 LMTK3 LSP1 LZTFL1 MAP2K5 MAPK15 MOB2 MRPL3 MS4A6E MX1 MYCN MYO9B NAB2 NGEF NHSL3 NIBAN3 NKX2-6 NKX6-2 NLRP6 NPAS1 NPTX2 NRARP NRXN2 NSMCE2 NXN OR51B5 PANX1 PARD3 PCDHA6 PDE5A PDX1 PDYN PHLDB2 PKD1L1 PLEKHA7 PRDM2 PRKX PRMT7 PROCA1 PROKR1 PTGFRN PTH PTPN14 PTPN9 PTPRM PVALB RALBP1 RASA3 RBM47 RETSAT RGS9 RNF146 RPAP1 RPL9 RPS6KA2 SCNM1 SDK1 SERHL2 SH2B3 SHANK2 SIX1 SLC17A9 SLC19A1 SLC25A18 SLC35D1 SLC38A7 SLC45A4 SLC6A5 SLC7A7 SLFN13 SMAD3 SNX6 SNX8 SORBS1 SORCS2 SORCS3 SPIB SPOCK1 SPR SRCIN1 SREBF1 SRP68 STK11 STX2 STXBP5L SULT1C3 SYBU TAPBP TBXAS1 TEX101 TEX13B TFPI TMBIM4 TMEM37 TMSB15B TMTC2 TMUB1 TNXB TPO TRAF3 TRAPPC4 TRH TSPO TTN TYMP UBE3C UBTD2 UNCX VAV2 VDAC1 WDR74 WIPF1 WNK2 WRAP73 XAF1 ZNF195 ZNF28 ZNF320 ZNF341 ZNF577

Column: 41598_2018_24755_MOESM3_ESM.xlsx-Xray_MSigDb_2-Unnamed_1
Caption: potential functional significance of the radiation-induced changes to the epigenome, we annotated the 56Fe, **2**  Supplemental Table 2
Genes (815): A1BG AADACL4 ABCA13 ABLIM2 ABR ABT1 ACHE ACKR5 ACSF3 ACTN1 ADAM2 ADAM32 ADAM33 ADCK2 AGAP1 AKAP1 ALAS1 ALCAM ALDH3A1 ALG10B ALOX5 ALOX5AP ALPK1 AMOTL1 ANK1 ANKFY1 ANKK1 ANKRD11 ANKRD17 ANKS1A AP1B1 AP2A2 AP2M1 APOB APOOL ARHGAP23 ARHGAP25 ARHGEF1 ARHGEF6 ARIH2 ARMCX3 ARNT ARSI ART5 ASPG ATAD2B ATF1 ATF6B ATF7IP2 ATP11A ATP4A ATP5F1B ATXN7L3B B4GALNT3 B4GALNT4 B4GALT7 B9D1 BABAM1 BAHCC1 BAZ1B BCAS3 BCOR BEGAIN BEND3 BEX4 BICD2 BIN3 BIRC7 BLCAP BMP2K BMPR1B BMX BRMS1 BTNL8 BTRC C11orf21 C19orf25 C1GALT1C1 C1orf115 CA5A CABYR CACNA1C CACNA1H CACNA2D1 CACNA2D2 CACNG4 CACNG5 CADPS2 CALCOCO1 CAMK2G CAMKK1 CARS2 CASZ1 CATSPER2 CBFA2T3 CBX1 CBX6 CBX8 CCDC12 CCDC121 CCDC28B CCDC40 CCDC57 CD247 CD53 CD63 CD81 CDC42BPB CDC42EP4 CDH15 CDH22 CDHR5 CDYL CEPT1 CFC1 CHCHD10 CHCHD4 CHI3L1 CHLSN CHORDC1 CHRDL2 CHRM3 CHRNA2 CHRNA4 CIDEC CIRSR CLCN5 CLDN7 CLEC16A CLMP CLU CNNM3 CNTN4 CNTNAP2 COL1A2 COL5A1 COL6A1 COL9A2 COLEC10 COLEC11 COMT COPB1 COPS7A CPB1 CPT1A CRADD CRKL CROCC CSMD2 CTBP2 CXCR4 CXorf58 CYBRD1 DACH1 DACH2 DACT2 DAZAP2 DCDC1 DCLK2 DCT DCTN1 DCUN1D2 DDR1 DDX54 DENND2B DEXI DGKH DGKK DIP2C DLG4 DLK1 DLL3 DMXL1 DNAH14 DNAH17 DNAJB6 DNAJC10 DNASE1 DNHD1 DOCK2 DOK3 DOK6 DSCC1 DTWD2 DUSP2 DVL1 DYNC2H1 DYNLT3 DYNLT5 DZIP1L EBF3 EBP EDN3 EFCAB11 EGFLAM EHBP1 EIF3F ELF4 ELMO1 ELMO2 ELOVL2 EMX1 ENPP2 EP300 EPB41L3 EPB41L4B EPB42 EPHA4 EPHB4 ERGIC1 ERI3 ERN2 ESPNL ETNK1 ETNK2 F7 FAM163A FAM181B FAM20C FAM3A FAM50B FAM53A FAM53B FAM90A1 FANK1 FAT1 FATE1 FBLN2 FBRSL1 FBXL13 FBXO34 FGFR1 FGFR4 FHL3 FLRT2 FLVCR1 FLYWCH1 FMR1NB FN3K FNTA FOXK1 FREM2 FURIN GABBR1 GALNT9 GALNTL6 GALR1 GAPDH GASK1A GCLC GGA3 GH2 GINS4 GLCCI1 GLI2 GLIS1 GLRA1 GMPR GNAQ GNL1 GNS GOLGA3 GOPC GOSR2 GP5 GPR132 GPR151 GPR18 GPR20 GPR45 GPR6 GRM4 GRM6 GSC GSE1 GTPBP4 GTSE1 GUCY2F GYS1 H2AC25 H6PD HAAO HAND2 HAUS7 HAVCR1 HBM HDAC4 HERC3 HES5 HHIPL1 HIC1 HIP1 HIVEP3 HK3 HLA-A HLA-DPB1 HLA-E HLF HMGB2 HMGB3 HNRNPM HOXA11 HOXB3 HOXB9 HOXD10 HPCA HPCAL1 HSPB6 HSPBAP1 HTATSF1 HTT IBSP IDH3B IDH3G IDS IFT38 IGF1R IGF2R IGFBP2 IGFBP3 IL13RA1 IL34 IL6ST INPP5A INTS15 INTS4 IPMK IRX2 ISL2 ITGB4 ITLN1 ITPKB ITPRIP JAG2 JAM3 JAZF1 JPH4 JUP KALRN KATNAL1 KCNA1 KCNAB2 KCNH1 KCNQ1 KCNQ3 KCTD5 KIAA0825 KIAA0930 KIF25 KIF26A KIFAP3 KLF15 KLHDC4 KLHL15 KLHL21 KLHL29 KLHL34 KLK4 KNDC1 KRT78 KRTAP5-11 L1TD1 LACRT LAMA2 LAMC1 LAMP1 LARP1 LARP4B LCE2B LDB2 LGI4 LHFPL3 LILRB4 LIME1 LIMS1 LIMS2 LMAN1L LMAN2L LMF1 LMO1 LMO7 LMX1B LOC728392 LPAR3 LPAR6 LRP1 LRP2 LRP5 LRRC37A3 LRRC43 LRRC47 LRRC49 LRRC66 LRRC8C LRRFIP1 LRRK1 LRWD1 LSR LYG1 LZTS2 MAD1L1 MAEA MAFB MAMLD1 MAMSTR MAP1LC3A MAP4K3 MAPK10 MBD3 MBP MC5R MCC MCF2L MCM9 MCOLN3 MDH2 ME3 MECOM MED24 MEIS2 MEX3D MGAT1 MGRN1 MICALL2 MICB MID1 MID1IP1 MLLT1 MME MMEL1 MMP11 MMP17 MN1 MORF4L2 MOV10 MRPL33 MSH3 MSX1 MT1A MTIF3 MUC4 MYH11 MYH14 MYL5 MYO16 MYO1C MYO5C MYT1L NAA10 NADK NALF2 NAV2 NCOR2 NCR2 NDUFC1 NELL2 NENF NEURL4 NFATC2 NFIB NGF NHSL3 NIPA1 NKX6-2 NLRP2 NOC4L NOTCH4 NPAS3 NPNT NR1D1 NR1H2 NRAS NSD1 NSG2 NSUN2 NTF4 NTHL1 NUDT1 NUP205 NXPH1 OBSCN ODAD3 OLFM1 ONECUT3 OPHN1 OR4K1 OSBPL5 OSBPL7 OSR1 P2RX5 P2RY1 PABPN1L PACS2 PACSIN1 PALM PAOX PAPSS2 PARD3 PARD3B PARP11 PARP4 PASK PATJ PBX3 PC PCBP3 PCCA PCDH1 PCDH19 PCDHA8 PCDHB5 PCDHGA3 PCNT PCSK6 PCSK9 PDE4A PDE4B PDE4D PDGFA PDGFD PECR PEG10 PENK PEX2 PGD PHC2 PHETA2 PHF13 PIK3C2A PIK3CA PITX2 PIWIL1 PLA2G4E PLAUR PLCD1 PLCH2 PLIN5 PLK4 PLTP PNMA2 PNPLA6 POLR2H POU3F2 PPFIBP2 PPL PPP1R14A PPP1R16A PPP1R16B PPP1R2 PPP1R3E PPP1R9B PPP2R2A PPP2R2D PPP2R5B PPY PRF1 PRKCZ PRKD2 PRKRIP1 PRLHR PRNP PRRG1 PRSS8 PSG9 PSMB6 PTCHD1 PTPN13 PTPRG PTPRN2 PTPRO PTPRQ PURA PXN R3HDM1 RAB1B RAB30 RAB3GAP2 RAB40C RACGAP1 RAD18 RAD51C RAE1 RAF1 RANBP2 RAP1B RARRES2 RASSF7 RAVER1 RBFOX3 RBM17 RBM19 RBP3 RBP5 RBPJL RBX1 RCN1 RECQL5 RGMA RHBDF1 RILP RIMBP2 RIPK1 RNASEH2A RNF19B RPE RPL19 RPLP2 RPS6KA1 RPS6KA6 RPTOR RRAS2 RUNX1 RUNX3 RXRA RYR2 S100A6 SCML1 SCN2B SCUBE2 SDK1 SEMA4D SEMA6B SERPINB1 SERPINB13 SERPINB6 SETD1B SFMBT2 SFXN5 SH2D4B SH3BP4 SH3GLB1 SHROOM4 SIAH2 SIK1 SIX3 SLC12A7 SLC16A3 SLC20A2 SLC25A1 SLC25A24 SLC25A26 SLC26A9 SLC29A2 SLC2A7 SLC36A2 SLC38A2 SLC43A3 SLC45A1 SLC45A4 SLC4A2 SLC4A4 SLC6A15 SLC6A6 SLFN12 SMAD3 SMAD9 SMARCD3 SNAI2 SNED1 SNRK SNRPN SNTG1 SNUPN SNX29 SORCS3 SOX11 SOX14 SOX18 SOX2 SP5 SPAG17 SPECC1L SPON2 SPTB SPTBN1 SPTY2D1 SRGAP3 SS18L1 SSBP3 SSTR1 SSU72 SSX2IP ST6GAL2 ST6GALNAC2 ST6GALNAC6 STARD3 STAT5B STAU2 STIP1 STK10 STK32C STK38L SULT2B1 SUN1 SURF4 SUSD4 SVIL SYN1 SYNE2 SYNGAP1 TACC2 TACC3 TAF1B TAF3 TAF7 TAFA4 TANC1 TAPBP TBC1D22A TBC1D25 TBC1D9B TBCD TBCK TBXT TCERG1L TCF23 TECR TECTA TEKT2 TENT5C TERT TFCP2L1 TGFA THRB TK1 TLX1 TLX3 TMC8 TMED3 TMEM190 TNN TNNT3 TNRC18 TNXB TONSL TOP1MT TOR3A TPD52 TPH2 TPRG1 TPSD1 TRA2B TRIB2 TRIM15 TRIM60 TRIOBP TRPA1 TSPEAR TTC5 TTC7A TTC9 TTLL12 TUB TUBB8 UBA1 UBD UBE2G2 UBE2V2 UBE4B UCHL1 UCK2 UGT1A3 UHRF1 ULK1 UNC45A UNC5A UNCX UPK1A UPRT USP48 UTP14A VARS1 VAX2 VCF2 VCPIP1 VDR VIPR2 VMA21 VMO1 VPS33A VSTM2A VSTM2B VSX2 VWA5B1 WAS WDR90 WEE1 WNT11 WNT9A WWC3 XIAP XKR6 YWHAH ZC3H7B ZCWPW1 ZDHHC11 ZFAND3 ZFR2 ZIC1 ZMYND11 ZMYND8 ZNF155 ZNF175 ZNF208 ZNF550 ZNF554 ZNF608 ZNF648 ZNF674 ZNF711 ZNF713 ZNF728 ZNF777 ZSCAN4 ZSCAN5A

Column: 41598_2018_24755_MOESM3_ESM.xlsx-Fe_31_Genes_overlap-56Fe_affected_genes_overlapped_with_Fukasawa_et_al_Hypermethylated_in_lung_cancer_a
Caption: potential functional significance of the radiation-induced changes to the epigenome, we annotated the 56Fe, **2**  Supplemental Table 2
Genes (31): AJAP1 ALX1 CFAP410 CLXN COL14A1 COL5A1 CSMD1 CXCL12 EBF3 HDAC7 HOXA7 HOXC12 HOXD13 INSRR JPH1 LIN28A MARVELD1 NEFL NFIX POU4F2 PRDM8 PROM1 RASGRP1 RNF152 SARM1 SOX1 STOX2 TMEM101 TMSB10 TRAF5 VWC2

Column: 41598_2018_24755_MOESM2_ESM.xlsx-Fe_sig-Unnamed_11
Caption: was moderately associated with dose of 56Fe ions (849 hypermethylated; 86 hypomethylated, p < 0.00**1**)  Supplemental Table 1
Genes (734): AADACL4 ABHD16A ABHD5 ABR ACHE ACOT11 ACTL9 ACTR1A ACTR3C ADAM12 ADAMTS16 ADARB2 ADGRB3 ADM ADM5 ADRA2A AFAP1 AFDN AGAP1 AGAP2 AGAP5 AGBL4 AGER AHDC1 AJAP1 AKR1A1 ALDH1A2 ALDH3B2 ALKBH2 ALX1 AMER2 AMOTL2 ANKRD30BL ANXA8 AP1G1 AP1S2 AP2S1 APBA1 APBA2 APCDD1 APOBEC3A_B APOD AQP12B AREG ARHGEF7 ARHGEF9 ARID5A ARID5B ARL2BP ARMC9 ARMCX2 ARSG ASIC2 ASPH ASRGL1 ATAD5 ATCAY ATG13 ATL3 ATP11A ATP6V1H B3GNT7 BAHCC1 BATF BCL9L BDH1 BEND4 BICD1 BOLA2 BPGM BPI BRD8 BRSK1 BSDC1 BSN BSX BTNL2 C10orf53 C12orf75 C14orf180 C1GALT1C1 C1QL2 C1QTNF3 C1QTNF8 C1RL C1orf94 C4orf51 CABYR CACNB4 CADM2 CALD1 CALM1 CAPN11 CARNS1 CBFB CBX2 CBX6 CBX8 CCAR2 CCDC120 CCDC142 CCDC154 CCDC169-SOHLH2 CCDC197 CD300C CD40 CD83 CDC14A CDC25B CDHR3 CDK5R2 CDKL3 CDYL CEL CEP70 CFAP161 CFAP20DC CFAP410 CFAP61 CGB8 CGREF1 CHAF1B CHD2 CHRM2 CILP2 CLDN6 CLHC1 CLIC5 CLMN CLN6 CLXN CNOT4 COL11A2 COL13A1 COL14A1 COL19A1 COL4A1 COL5A1 COMMD6 COX10 COX20 CPEB3 CPNE7 CPT1C CR2 CREB3L1 CRNKL1 CRPPA CRTC2 CSMD1 CST11 CTDP1 CTDSP2 CTSV CTTN CUL1 CWC25 CXCL12 CXCL14 CYP2R1 DAB1 DAD1 DDAH2 DDX46 DDX47 DDX54 DDX60 DGKD DGKI DHH DNAAF4 DNAH3 DNAH7 DNAJC9 DNAL1 DOCK2 DOCK9 DPP8 DRC12 DST DTNA DUOX2 DUOXA1 DUSP22 DUSP26 EBF3 ECI2 EEF1B2 EEIG2 EFCAB14 EFNA5 EGR4 EIF1B EIF3H EIF3J EIF4E1B EIF5A2 ELN ELOVL3 EMC8 EMID1 EML4 EMSY ENPEP EPC2 EPN2 EPPIN ERCC8 ERGIC1 ERO1B ETV1 ETV3 EVPLL EXD3 EXOC4 FAM114A2 FAM117B FAM149A FAM181B FAM228B FAM78B FBLN7 FBN1 FBN3 FBRSL1 FBXL8 FCRLB FEZF2 FGF1 FHIP1A FLVCR1 FOSL2 FOXE1 FRMD4A FSTL5 FUT9 GABBR1 GABRB2 GALNT13 GALNT2 GALNT9 GALR3 GBX2 GCNT2 GDA GDF2 GGA1 GIGYF1 GINS1 GLCCI1 GLI1 GLP1R GNA12 GNAI2 GNAS GOLPH3 GOLPH3L GPANK1 GPAT3 GPR108 GPR139 GPR158 GPR6 GULP1 GYS1 H4C11 HBQ1 HCN3 HDAC4 HDAC7 HES5 HFE HLA-DQB2 HLA-E HMCN1 HOXA7 HOXC12 HOXD10 HOXD13 HOXD9 HPS4 HS3ST1 HS3ST3B1 HS6ST3 HSPA8 HYAL4 IBSP ICE2 ICOSLG ID2 IDO2 IDS IER5 IGF2BP3 IGF2R IGSF9 IKZF3 ILF2 ING5 INIP INPP5E INPP5K INSRR IQCE IQCJ-SCHIP1 IQSEC3 IRAK1BP1 IRF8 IRX2 ITGA3 ITGA6 ITM2C JAKMIP3 JPH1 KALRN KAT6B KCNJ10 KCNN2 KCNQ1 KCNQ2 KCTD1 KDM2B KHDC1 KHDRBS2 KIF1A KIF26B KIF2A KIF4B KIFC1 KLF15 KLHL18 KLHL20 KRR1 KRT7 KRT8 LBR LDHA LDLRAD3 LHFPL7 LHX8 LIN28A LIN7A LMF1 LMO1 LMTK1 LRIG3 LRP6 LRRC14B LRRC7 LRRC8B LSAMP LTA LUZP1 LYG1 MACROH2A1 MAGI1 MAOA MAP1LC3A MAP4 MAPK8IP1 MARVELD1 MCIDAS MCPH1 MED11 MEIS1 MET METRN METTL17 MFAP3 MGMT MGRN1 MIDEAS MIEF1 MIS18A MLST8 MME MMP21 MOB3C MPDU1 MRPL21 MTARC2 MTNR1A MTUS1 MXD4 MYADM MYL12A NAA60 NAGPA NALF1 NAP1L4 NAPA NCOR2 NCR3LG1 NDE1 NDUFA13 NDUFS6 NEFL NEMP1 NET1 NETO1 NFATC1 NFIA NFIX NKX2-8 NKX3-2 NMU NOA1 NOP56 NOS1AP NOTCH4 NPAS3 NPY5R NR2E1 NTM NTN1 NTNG2 NTRK3 NUFIP2 NVL NXPH1 OBSCN OCA2 OLIG3 OR3A2 OR4C13 OR5M10 OTOP1 OTUD6B OVOL2 OXA1L PA2G4 PAEP PANK4 PAPPA PAQR6 PARN PATZ1 PCBP3 PCCA PCDHA1 PCSK1 PCSK4 PDE10A PDE1B PDE2A PDGFRA PDX1 PDZD4 PEBP4 PEDS1-UBE2V1 PER2 PEX3 PGRMC1 PHACTR3 PHC2 PHYKPL PIGN PIK3R1 PKHD1 PKM PKNOX2 PLAC8 PLEKHA4 PLIN5 PLPBP PLPP3 PMPCB PNPLA2 POLR1E PORCN POU4F2 PPDPF PPP2R5A PPP3R1 PPP4R3A PPY PRDM14 PRDM6 PRDM8 PRELID3A PRICKLE2 PROM1 PROX1 PRPF8 PRR12 PRRT1 PSTPIP1 PTPN11 PTPRN2 PTPRO QRFPR RAB27A RAB2B RAB40A RAB40C RAI14 RALA RALGPS2 RARA RASAL1 RASEF RASGRF1 RASGRP1 RASSF2 RAX RBFOX3 RCC2 REEP3 REM1 REX1BD RHOF RIMBP2 RNASET2 RNF135 RNF152 RNF220 ROBO3 RPA1 RPL13 RPL24 RPL29 RPN2 RPRM RPS14 RPS6KA3 RPS6KB2 RPTOR RRM2 RRP12 RRP7A RTN4RL1 RXRA SALL1 SALL3 SARM1 SBF2 SCGB2A1 SCN4A SCNN1B SDCCAG8 SDK1 SEL1L SEMA5A SEPHS1 SEPTIN4 SEPTIN7 SFXN5 SGCZ SGMS2 SH2B2 SH2D3C SH2D4B SH3KBP1 SH3PXD2B SHC2 SHOX2 SIL1 SIX3 SIX6 SLC12A1 SLC14A1 SLC19A2 SLC1A3 SLC25A2 SLC25A53 SLC26A1 SLC30A5 SLC37A4 SLC38A6 SLC39A3 SLC6A9 SLCO3A1 SLCO5A1 SLFN11 SLIT3 SLPI SMAD6 SMIM17 SMOC2 SNAI2 SNTB2 SORBS2 SORCS2 SORL1 SOX1 SOX3 SPART SPATA13 SPATA6 SPIDR SPOCK1 SPRY1 SRGAP3 SRI SRRM3 SRSF1 SSBP2 ST6GAL1 ST7 ST8SIA4 ST8SIA6 STK35 STOX2 STT3B STX16 SUOX SYBU SYNE2 SYNGAP1 SYPL2 TADA2B TAF1D TANC1 TAP1 TBC1D2B TBC1D7 TCAIM TCL1B TFG TGFBR1 TGIF2LX TGM5 TIA1 TLCD5 TLL1 TLR2 TMC3 TMC7 TMEM101 TMEM109 TMEM132C TMEM179 TMEM270 TMSB10 TNFRSF10D TNFRSF11B TNFRSF19 TNKS TNPO1 TNS1 TNXB TOMM40L TOP1MT TP63 TPCN2 TPM4 TRAF3IP2 TRAF5 TRAK2 TRANK1 TRAPPC12 TRAPPC6A TREML1 TRIB1 TRIL TRIM15 TRIM29 TRIM33 TRIO TRIT1 TRMU TRNT1 TRPA1 TSC22D2 TSGA13 TSPAN17 TSPEAR TSPOAP1 TTC22 TTC23L TTC34 TTC38 TTYH1 TUBA1C TVP23C TWNK TXNL4B UBAP1L UBASH3B UBE2E1 UBR2 UCP1 UGT1A5 ULBP3 UNC5D URGCP USP51 UVRAG VANGL2 VPS26C VPS8 VWA3B VWC2 WASF1 WDR46 WDR48 WDR5 WDR75 WIPI2 WIZ WNK1 WNT5A WNT8B WSCD1 WWP1 XKR6 XPO4 XRN2 ZFHX3 ZIC1 ZMAT1 ZMYM4 ZNF141 ZNF253 ZNF257 ZNF260 ZNF331 ZNF354B ZNF43 ZNF438 ZNF468 ZNF569 ZNF582 ZNF592 ZNF594 ZNF69 ZNF696 ZNF732 ZNF736 ZNF792 ZNF808 ZNF883 ZSCAN18 ZSWIM7

Column: 41598_2018_24755_MOESM2_ESM.xlsx-Si_sig-Unnamed_11
Caption: was moderately associated with dose of 56Fe ions (849 hypermethylated; 86 hypomethylated, p < 0.00**1**)  Supplemental Table 1
Genes (252): ABCB7 ABCB8 ABLIM2 ACTN3 ADAMTS20 ADAR ADARB2 ALKAL2 ANKRD7 AOPEP APCDD1 APOM ARHGAP25 ARL8B ARMC3 ASAP3 ATP2C1 B3GNT3 B9D1 BAAT BANP BIRC3 BMAL1 BRF1 BTBD2 BTNL2 C2CD5 CACNA1S CALCOCO1 CASZ1 CAVIN2 CCND3 CDC42EP1 CDC50B CFAP46 CFAP92 CHAC1 CHIT1 CLU CNOT6L CPT1A CRYBG3 CSGALNACT1 CTDP1 CTDSP2 CTSL CUX1 CYP2R1 DAAM2 DAPK1 DCAF5 DDAH2 DENND3 DES DLGAP2 DNAJB6 DNAJC5 DOK7 DPYD DUSP10 ECHDC1 EFCAB11 EGR2 EIF4E3 ELF4 ELFN1 EML2 EOMES EPB42 EPHB3 EPN2 ERN1 ETS1 EVX2 FAM90A10 FBLN1 FER FGF3 FMNL1 FNDC3B FOXD2 FOXF2 FRMPD4 FUNDC2 GALNS GALNT16 GALR1 GGTLC1 GPR83 GRAMD2B GRIN2A GRM4 GRM6 GRTP1 H2BW1 HAL HAPLN1 HERC3 HLA-DOA HOXB13 HOXB3 HOXB5 HOXB7 HS6ST1 HSPA12B ICAM2 ICOS IGF2BP1 IL4I1 IQCE IRS2 JPH1 KCNH4 KIF13B KIF4A KIF5A KLC1 KLK11 KRTAP5-11 LCE1A LDLRAD2 LDLRAD3 LHFPL6 LHX3 LMTK3 LSP1 LZTFL1 MAP2K5 MAPK15 METTL24 MOB2 MRPL3 MS4A6E MX1 MYCN MYO9B NAB2 NANOGNB NGEF NHSL3 NIBAN3 NKX2-6 NKX6-2 NLRP6 NPAS1 NPTX2 NRARP NRXN2 NSMCE2 NT5C3B NUTM1 NXN OR51B5 PANX1 PARD3 PCDHA6 PDE5A PDX1 PDYN PHLDB2 PKD1L1 PLEKHA7 PLPP4 PRDM2 PRKX PRMT7 PROCA1 PROKR1 PRSS57 PTGFRN PTH PTPN14 PTPN9 PTPRM PVALB RALBP1 RASA3 RBM47 RETSAT RGS9 RNF146 RPAP1 RPL9 RPS6KA2 SCNM1 SDK1 SERHL2 SH2B3 SHANK2 SIX1 SLC17A9 SLC19A1 SLC25A18 SLC35D1 SLC35G1 SLC38A7 SLC45A4 SLC6A5 SLC7A7 SLFN13 SMAD3 SNX6 SNX8 SORBS1 SORCS2 SORCS3 SPIB SPOCK1 SPR SRCIN1 SREBF1 SRP68 STK11 STX2 STXBP5L SULT1C3 SYBU TAPBP TBXAS1 TEX101 TEX13B TFPI TMBIM4 TMEM178A TMEM37 TMSB15B TMTC2 TMUB1 TNXB TPO TRAF3 TRAPPC4 TRH TSPO TSTD3P TTN TYMP UBE3C UBTD2 UNCX VAV2 VDAC1 WDR74 WIPF1 WNK2 WRAP73 XAF1 ZNF195 ZNF28 ZNF320 ZNF341 ZNF577
